Paper: PMC11494203
Gene lists read by software from the paper's tables and supplementary files (Rummagene). Names were converted to human gene symbols, whatever the organism studied; row order is not kept.

Column: 41598_2024_Article_75431.nxml-Table_1-Gene_ID; 41598_2024_Article_75431.nxml-Table_1-Gene_Name
Genes (9): DCX, DTHD1, HRNR, ISG15, LTF, NNAT, PCDH11Y, ST8SIA2, TTR

Column: 41598_2024_75431_MOESM3_ESM.xlsx-TRRUST_Transcription_Factors_20-Genes
Genes (5): GZMB, IDO1, IFNG, IFNL1, SELE

Column: 41598_2024_75431_MOESM4_ESM.xlsx-TRRUST_Transcription_Factors_20-Genes
Genes (8): CXCR1, CXCR4, GDF3, IL1R2, LTF, LYZ, MMP10, S100A4

Column: 41598_2024_75431_MOESM6_ESM.xlsx-miRTarBase_2017_table_down_xlsx-Genes
Genes (12): CACNA2D1, CXCR4, LCN10, LTF, LYZ, MMP10, RTKN2, S100A4, SETD5, TTR, VNN1, VNN2
